Paper: PMC10011423 (part 3 of 7)
Gene lists read by software from the paper's tables and supplementary files (Rummagene). Names were converted to human gene symbols, whatever the organism studied; row order is not kept.

Column: 42003_2023_4623_MOESM5_ESM.xlsx-Fetal_Hofbauer_Cells-Gene
Caption: cell type against that gene’s average expression in all other cell types (Supplementary Data **2**)  Supplementary Data 2
Genes (290): A2M, ACP2, ADAM9, ADAP2, AFF4, AKR1A1, ALDH1A1, ALOX5, AP1B1, AP2A2, APLP2, ARHGAP18, ARHGAP4, ARRB2, ATP1B1, ATP6AP2, ATP6V0A1, ATP6V0C, BAG3, BHLHE41, BID, BIN1, BLOC1S1, BLVRA, BMP2K, C2, C3AR1, C4BPB, C5AR1, C6orf62, CALML4, CAPZA2, CASP1, CCDC88A, CCL13, CCL8, CCND1, CCR1, CD163, CD163L1, CD209, CD28, CD302, CD33, CD4, CD53, CD59, CD81, CD84, CD86, CD93, CHCHD7, CKLF, CLTC, CNPY3, COLEC12, COLGALT1, CPEB4, CPVL, CR1, CREG1, CRYL1, CSF1R, CTSC, CTSZ, CXCL16, CYBB, CYBC1, CYFIP1, CYTH4, DAB2, DAZAP2, DCTN4, DDAH2, DENND3, DNAJA4, DNPH1, DOK2, DRAM2, DUSP3, DUSP6, EGFL7, EGR1, EGR2, EHD4, EIF4A3, EMB, EPHX1, EPS15, EPS8, EVI2A, F13A1, FAM20A, FCGBP, FCGR1A, FCGR2A, FERMT3, FES, FEZ1, FPR1, FRMD4B, FSCN1, FUCA1, FUOM, FYB1, GAA, GAS6, GASK1B, GATM, GCA, GIMAP4, GIMAP5, GIMAP7, GLIPR1, GNAI2, GNB2, GNG10, GNPDA1, GPR34, GPSM3, HAVCR2, HBEGF, HCK, HMOX1, HNMT, HPGDS, HSPH1, ICAM1, IDH1, IER5, IFI27L2, IGF1, IGFBP4, IGFLR1, IGSF6, IL10RA, ITGAM, ITGB5, ITPR2, ITSN1, KCTD12, LAIR1, LAMP1, LAMTOR2, LAMTOR4, LAP3, LARGE1, LCP2, LGALS9, LILRB4, LILRB5, LPAR6, LRRC25, LST1, LY86, LY96, LYVE1, M6PR, MAF, MAFB, MAN1A1, MAN2B1, MARCHF1, MARCKS, MCOLN1, MEF2C, METRNL, MFSD1, MGST2, MILR1, MKNK1, MNDA, MOB1A, MPEG1, MRC1, MS4A4A, MS4A7, MTSS1, MYO1F, NAGA, NAGK, NAIP, NCF4, NCKAP1L, NCOA4, NDUFS7, NFIC, NFKBID, NICOL1, NINJ1, NISCH, NOAZFP, NPL, NR4A1, NRP1, NRP2, NRROS, NUP214, OAS1, OLFML2B, ORMDL2, OTUD1, PCDH12, PDK4, PEPD, PLA2G15, PLD3, PLEKHO1, PLTP, PLXND1, PMP22, POU2F2, PPP1R18, PTPN6, PYCARD, PYGL, RAB20, RAB5C, RAP2B, RASSF4, RB1, RBPJ, RENBP, RGS10, RGS19, RHBDF2, RHOB, RNASE6, RNASET2, RNF13, RNF130, RUNX1, SAMHD1, SAT2, SCAMP2, SCIN, SCN1B, SCN9A, SCP2, SCPEP1, SDCCAG8, SELENOH, SH3BGRL, SIGLEC1, SIRPA, SKAP2, SLC15A3, SLC18B1, SLC7A7, SLC9A9, SLCO2B1, SMIM30, SNX2, SNX5, SNX6, SNX8, SPATS2L, SPI1, STAB1, STING1, STX7, SYK, TBXAS1, TIMP2, TIPE2, TLR4, TM2D2, TMBIM4, TMEM106A, TMEM147, TMEM176A, TMIGD3, TMT1B, TNF, TNFAIP2, TNFRSF1B, TNFSF13, TPP1, TRA2B, TRIB1, TRMT1, TTYH3, USP36, VAV1, VNN2, WAS, WWP1, ZEB2, ZFHX3, ZFP36L1

Column: 42003_2023_4623_MOESM5_ESM.xlsx-Fetal_Memory_CD4_T_Cells-Gene
Caption: cell type against that gene’s average expression in all other cell types (Supplementary Data **2**)  Supplementary Data 2
Genes (320): AAK1, ABHD17B, ABLIM1, ACAP1, ADA, ADD3, AKAP13, AKAP17A, AMD1, AQP3, ARF6, ARHGAP15, ARHGAP30, ARHGAP4, ARHGAP45, ARHGEF1, ARID4B, ARID5A, ARIH1, ARL4C, ARMH1, ARRDC2, ATM, ATXN2L, BACH2, BCL11B, BCL2, C16orf54, C9orf78, CAMK4, CASP8, CBLB, CCDC57, CCDC85B, CCR7, CCSER2, CD2, CD247, CD28, CD5, CD55, CD6, CD96, CDC42SE2, CDKN1B, CDKN2D, CELF2, CEMIP2, CHD1, CHD2, CHD3, CHD7, CHMP1B, CLK1, CMPK1, CNOT6L, CRLF3, CSKMT, CSNK1A1, CSRNP1, CYFIP2, CYLD, CYTH1, CYTIP, DCK, DDX21, DDX3X, DDX6, DENND4A, DHX36, DNAJA4, DOCK10, DOK2, DUSP10, EEIG1, EIF2S3, EIF4A3, ELF1, ELOVL5, EML4, EPB41, EPC1, ERN1, ETS1, ETV3, EVI2A, EVI2B, EVL, FAM107B, FAM133B, FAM177A1, FCMR, FGFR1OP2, FKBP5, FLT3LG, FMNL1, FNBP1, FOXP1, FYB1, FYN, G3BP2, GADD45A, GIMAP7, GNA15, GNG2, GPBP1, GPCPD1, GPR171, GPR65, GPSM3, GSPT1, GTPBP1, GZMM, H2AX, HBEGF, HERC1, HNRNPA0, HNRNPUL1, HSPH1, ICAM3, ICOS, IDS, IFRD1, IKZF1, IL16, IL21R, IL23A, IL27RA, IL4R, INTS6, IRAG2, IRS2, ITGA4, ITGB7, ITK, ITM2A, ITPKB, JAK1, JMJD1C, JUND, KANSL1, KAT6A, KAT6B, KDM6B, KIF5B, KLF13, KLF3, KMT2E, KRT10, LAT, LEF1, LPXN, LRRN3, LYPD3, MAD1L1, MAL, MAP1LC3B, MAP3K2, MBNL1, MBP, MCUB, MECP2, METTL15, MFNG, MGAT4A, MTDH, MYO1G, NCR3, NDFIP1, NFATC1, NFKB1, NICOL1, NMT2, NOP58, NOSIP, NPDC1, NSD3, OCIAD2, ODF2L, ORAI1, ORAI2, OSBPL8, P2RY10, P2RY8, PAG1, PAN3, PAXX, PBXIP1, PDE3B, PDE4B, PDE4D, PELI1, PER1, PGAP1, PGM2L1, PHF1, PHLDB3, PIK3IP1, PIM1, PIP4K2A, PITPNC1, PLEKHA2, PLK3, PNRC1, PPM1B, PPP1R2, PPP2CA, PPP2R5C, PPP3CA, PRKACB, PRKCH, PRKX, PRPF38B, PRR7, PRRC2C, PTGER4, PTPN22, PTPN4, PTPN7, R3HDM4, RAD9A, RALGAPA1, RAPGEF6, RASGRP2, RASSF5, RBL2, RBM38, RC3H1, RCAN3, RCSD1, REL, RELB, RFTN1, RHOF, RHOH, RILPL2, RIPOR2, RNASET2, RNF125, RNF138, RNF145, RNF149, RNF168, RORA, RRN3, RSBN1, RTKN2, RUNX3, S1PR1, S1PR4, SAMSN1, SATB1, SC5D, SCAND1, SELPLG, SEMA4D, SEPTIN1, SEPTIN9, SF1, SFI1, SIGIRR, SKAP1, SLC25A33, SLC2A3, SLC38A2, SMC4, SMCHD1, SORL1, SPOCK2, SPTY2D1, SRSF6, STAT3, STK17B, STK4, STT3B, SYNJ2, SYTL1, TBC1D10C, TBCC, TC2N, TCF7, TENT4B, TERF2IP, TESPA1, TGFB1, TLE4, TMC8, TMEM120B, TMEM123, TMEM156, TMIGD2, TNFRSF25, TNRC6B, TOB2, TRA2A, TRA2B, TRADD, TRAF3IP3, TRAT1, TRIM8, TSPYL1, TSPYL2, TTC19, TTC39C, UBE2B, UBE2S, USP15, USP36, VPS37B, WAS, WHAMM, WIPF1, WTAP, ZAP70, ZBTB1, ZBTB35, ZEB1, ZNF276, ZNF394, ZNF44

Column: 42003_2023_4623_MOESM5_ESM.xlsx-Fetal_Mesenchymal_Stem_Cells-Gene
Caption: cell type against that gene’s average expression in all other cell types (Supplementary Data **2**)  Supplementary Data 2
Genes (558): AAMDC, AAMP, ABCA8, ABI3BP, ACAA2, ACTR10, ADAM12, ADAMTS5, ADCY3, ADGRA2, ADH5, AEBP1, AGPAT4, AGTRAP, AHCYL1, AIP, AK6, AKIP1, AKR1B1, ALDH9A1, ANGPT1, ANGPTL1, ANGPTL2, ANKRD12, ANPEP, ANTXR1, ANTXR2, AOPEP, APOD, APOE, APOL1, ARHGAP24, ARID5B, ARL2, ARL3, ARL4D, ARL6IP6, ARMCX1, ATP5PD, ATP8B4, ATRAID, ATXN10, AUP1, BAG2, BAMBI, BCO2, BDH2, BET1, BMP1, BMP4, BMP5, BNIP3, BRIX1, C11orf58, C1R, C1S, C2, C5orf15, C7, CADM3, CAPS, CARHSP1, CBY1, CCDC144A, CCDC174, CCDC8, CCDC80, CCNB1IP1, CCND2, CCNG1, CCNG2, CCS, CD151, CD81, CD82, CDC42EP2, CDH11, CDK2, CDK4, CERS2, CES1, CETN3, CFD, CFDP1, CFL2, CHCHD3, CHD9, CHID1, CHMP5, CHN1, CIBAR1, CIRBP, CIRSR, CISD1, CISH, CLMP, CLU, CNIH1, CNN3, CNOT4, CNPY4, COL14A1, COL15A1, COL16A1, COL1A1, COL1A2, COL3A1, COL4A1, COL4A2, COL5A1, COL5A2, COL6A1, COL6A2, COL6A3, COMT, COPS6, COPS7A, COPS8, COPZ1, COX16, COXFA4L2, CPQ, CPXM1, CRABP2, CRBN, CREB3L1, CRISPLD2, CRYAB, CRYZL1, CSF1, CSGALNACT1, CSRP2, CTHRC1, CTSA, CTSK, CUEDC2, CWC15, CXCL14, CXXC5, CYB5A, CYBRD1, CYTL1, CZIB, DCN, DDAH2, DDRGK1, DEPP1, DES, DHRS4L2, DHRS7, DIO3, DKK1, DLK1, DNAJC15, DNAJC8, DPP4, DPT, DRAM2, DST, DTWD1, DYNC1I2, DYNLRB1, DYNLT1, DYNLT3, EAPP, ECHDC2, ECM1, EDNRB, EFEMP1, EFEMP2, EGFL6, EID1, EIF1B, EIF4A2, EIF4EBP1, ELN, ELOVL2, EMC2, EMC4, EMC7, EMP1, ENPP1, ENPP2, EPB41L2, EPS8, ESD, ESF1, F3, FAM114A1, FAP, FBLIM1, FBLN2, FBLN5, FBXL12, FBXO8, FGF7, FGFR1, FHL1, FHL2, FIBIN, FIP1L1, FKBP10, FKBP7, FMOD, FRZB, FXYD1, GABARAPL2, GAS6, GDI1, GET1, GGCX, GJA1, GLO1, GNAI1, GOLT1B, GPC3, GPRC5A, GPX3, GPX7, GPX8, GSTM3, H1-0, H2AJ, HAAO, HAND2, HAPLN1, HEXA, HGF, HIF3A, HMCES, HNRNPH3, HOXA10, HSD17B11, HSD17B2, HSPA2, HSPB2, IAH1, IFT43, IFT57, IGBP1, IGFBP2, IGFBP3, IGFBP5, IL1R1, IL33R, IL6ST, INMT, INO80C, IRS1, ISCA2, ITGB1BP1, ITGBL1, JAGN1, KANK2, KDELR1, KIAA0040, KLHDC3, LAMA2, LAMA4, LAMB1, LAMB2, LAMC1, LAMC3, LAMTOR5, LAPTM4A, LDB2, LEPROT, LGALS3BP, LMAN1, LMCD1, LMO4, LMO7, LNX1, LRP1, LRPAP1, LRRC42, LTN1, LUM, LURAP1L, MAEL, MAGED2, MAGEH1, MAN1A1, MATN2, MBIP, MDK, MED21, MEIS2, MEST, MFAP2, MFAP4, MFGE8, MGMT, MINPP1, MMADHC, MMP14, MMP2, MMP23B, MOCS2, MORF4L1, MPC1, MPHOSPH6, MPHOSPH8, MRFAP1, MRGPRF, MRPL20, MRPL22, MRPL51, MRPS18C, MRPS22, MRPS6, MSC, MTFR1L, MXRA8, MYL9, MYO1C, N4BP2L2, NAA20, NDN, NDUFAF2, NDUFAF3, NDUFS4, NEBL, NEU1, NFASC, NFIA, NFIB, NFIC, NID1, NNMT, NR2F1, NRP2, NSRP1, NUCB1, NUCKS1, NUDT2, OAT, OLFML3, OPTN, OSR2, P4HA2, PALLD, PAMR1, PCBD1, PCDH10, PCMT1, PCNP, PCOLCE, PCOLCE2, PDCD5, PDGFRA, PDGFRB, PDHB, PDLIM1, PDLIM5, PDLIM7, PDPN, PDRG1, PEG3, PFN2, PGM3, PHACTR2, PHGDH, PHYHD1, PITX2, PKIG, PLA2G2A, PLAC1, PLAC9, PLAGL1, PLAU, PLEC, PLP2, PLPP1, PLPP3, PLSCR4, PMM1, PMP22, PNKD, PODN, POLD2, POLR2G, POLR3GL, POR, PPFIBP1, PPIC, PPIL4, PPM1K, PPP1R7, PRDX3, PRKG1, PRLR, PRNP, PROK1, PROM1, PSMC3, PSMG2, PTK7, PXK, RAB13, RAB1A, RAB20, RAB34, RAB7A, RAB9A, RABAC1, RALB, RAMP1, RARRES2, RBMS1, RBP1, RBP7, RNASE4, RND3, RNF146, RNH1, RPAIN, RPL7L1, RPP25, RPS4Y1, RSBN1L, RSF1, RSPO3, RTL8C, RUNX1T1, S100A13, SAP18, SAR1A, SBDS, SBSPON, SDC2, SDF2, SDHD, SEC22C, SEC31A, SEC62, SELENBP1, SELENOF, SELENOM, SEPTIN7, SERINC1, SERINC3, SERPINE2, SERPINF1, SERPING1, SERPINH1, SFT2D1, SGCB, SGCE, SLC16A10, SLC19A3, SLC35C1, SLC39A13, SLC39A6, SLC40A1, SLIT2, SLIT3, SMIM7, SMPDL3A, SNAP47, SNRPD3, SNRPN, SON, SORBS2, SORBS3, SPAG7, SPARC, SPATS2L, SPRY1, SPTBN1, SPX, SREK1IP1, SRPX, SSB, SSBP3, ST13, STC1, STC2, STRA6, SUCLA2, SULT1A1, SVEP1, SYF2, SYNE2, SYNGR1, SYPL1, TAF7, TCEAL3, TCEAL4, TCF21, TERF1, TFPI, TGFB1I1, TGFBI, TGFBR3, THBS1, THY1, THYN1, TIFA, TIMP1, TM2D1, TMBIM4, TMCO1, TMEM106B, TMEM120A, TMEM128, TMEM141, TMEM176A, TMEM179B, TMEM18, TMEM205, TMEM242, TMEM35B, TMEM37, TMEM43, TMEM45A, TMEM50B, TMEM59, TMEM60, TMEM87A, TMEM9, TMEM98, TNFSF13B, TNNT1, TNNT2, TNXB, TRIP10, TRIP6, TRMT44, TSC22D1, TSC22D4, TSHZ2, TSPAN4, TTC7B, U2SURP, UBXN4, UGDH, UGP2, UNC50, UPF2, VAMP2, VAMP5, VASN, VCAM1, VCAN, VDAC2, VPS28, VTN, WASHC3, WDR83OS, WFDC1, WNT2, WSB1, ZBTB16, ZFP36L1, ZFYVE21, ZNF106, ZNF22

Column: 42003_2023_4623_MOESM5_ESM.xlsx-Fetal_Naive_CD4_T_Cells-Gene
Caption: cell type against that gene’s average expression in all other cell types (Supplementary Data **2**)  Supplementary Data 2
Genes (406): AAK1, ABLIM1, ACAP1, ADA, ADD3, ADSL, ADTRP, AGPAT5, AKAP17A, AKIRIN1, ALKBH7, ANKRD44, ANXA2R, AP1M1, AP3M2, APBA2, APBB1IP, AQP3, ARG2, ARHGAP15, ARHGAP30, ARHGAP45, ARHGAP9, ARHGEF1, ARHGEF7, ARID1B, ARID4B, ARID5A, ARL4C, ARMH1, ARRDC2, ATF7IP2, ATM, ATP1A1, ATXN7, BACH2, BAZ1A, BBLN, BCL11B, BCL2, BCL2L11, BCL7B, BICDL1, BIN1, BIRC2, C16orf54, C6orf62, C9orf78, CAMK4, CCDC57, CCDC85B, CCDC88C, CCM2, CCR7, CCSER2, CCZ1, CD2, CD247, CD28, CD37, CD47, CD5, CD55, CD6, CD96, CDC14A, CDC42SE2, CDCA7L, CDK17, CDKN1B, CDKN2D, CELF2, CHD1, CHD3, CHD7, CHI3L2, CHKA, CHMP7, CHRAC1, CLEC2D, CLK1, CMPK1, CMTM7, CMTR2, CNOT6L, CORO1B, CRLF3, CRTC3, CRYBG1, CSRNP1, CYFIP2, CYLD, CYSLTR1, CYTH1, CYTIP, DDX21, DDX6, DEAF1, DEF6, DENND4A, DGKA, DHX36, DIP2A, DOCK10, EEIG1, EIF2S3, EIF4B, ELF1, EPB41, EPC1, ETS1, EVI2A, EVL, EXOSC6, FAM107B, FAM174C, FAM177A1, FBXL3, FCMR, FGD3, FHIT, FKBP5, FLT3LG, FMNL1, FNBP1, FOXN3, FOXP1, FYB1, FYN, G3BP2, GADD45A, GIMAP1, GIMAP2, GIMAP4, GIMAP5, GIMAP7, GNB5, GNG2, GPBP1, GPCPD1, GPR132, GPR171, GPSM3, GRAMD1A, GRAP2, GSPT1, GZMM, HAGH, HAPLN3, HERC1, HERPUD2, HMOX2, HNRNPA0, HNRNPUL1, ICAM3, ICOS, IKZF1, IL16, IL21R, IL27RA, IL4R, IMP3, INPP4A, INPP4B, INPP5D, IPCEF1, ISCA1, ITK, ITM2A, ITPKB, ITPRIP, IVNS1ABP, JAK1, JAK3, JMJD1C, JOSD1, KANSL1, KAT6A, KDSR, KLF13, KLF3, KRAS, KRT10, LAGE3, LAT, LBH, LDLRAP1, LEF1, LINS1, LONP2, LRCH1, LYPD3, LYRM4, MAD1L1, MAF1, MAL, MAZ, MBNL1, MBP, MCUB, MFNG, MGAT4A, MLLT3, MOAP1, MRPL41, MSL3, MTERF4, MTHFD2, N4BP2L2, NCK2, NDFIP1, NDUFAF8, NELL2, NFATC1, NFKB2, NLRP1, NMT2, NOP58, NOSIP, NSD3, NSMCE1, NSMCE3, NUP210, OCIAD2, OGT, ORAI1, OSBPL8, OXNAD1, P2RY10, P2RY8, PAG1, PAK2, PAN3, PASK, PBXIP1, PCGF5, PCSK7, PDCD2, PDCD4, PDE3B, PDE4B, PDE4D, PDE7A, PDK1, PELI1, PGAP1, PGGHG, PGLS, PGM2L1, PHF20, PHF20L1, PHLDB3, PIK3IP1, PIM1, PIP4K2A, PITPNC1, PLEKHB2, PLK3, PMEPA1, PNRC1, POLR1D, POLR2J3, POLR3E, PPM1B, PPP1R2, PRKACB, PRKCA, PRKCH, PRMT2, PRPF38B, PSIP1, PSME4, PTGER4, PTGIR, PTPN4, R3HDM4, RALGAPA1, RAPGEF6, RASA3, RASGRP1, RASGRP2, RASSF3, RASSF5, RBL2, RBM14, RBM17, RBM38, RBMS1, RCAN3, RELB, RETREG1, RFTN1, RGL4, RHOF, RHOH, RICTOR, RILPL2, RIPOR2, RNASEH2B, RNASET2, RNF125, RNF126, RNF138, RNF145, RNF149, RNF168, RPS4Y1, RRN3, RRP1B, S1PR1, S1PR4, SAMD3, SAMHD1, SATB1, SC5D, SCAND1, SCML1, SCML4, SELPLG, SEMA4D, SEPTIN1, SEPTIN9, SERINC5, SF1, SF3A2, SFI1, SH3KBP1, SIGIRR, SINHCAF, SKAP1, SKIL, SLC25A33, SLC25A45, SLC2A3, SLC30A7, SLC38A2, SLC39A8, SMAD7, SMAP2, SMC4, SMCHD1, SORL1, SPG7, SPOCK2, SRSF6, SSH2, ST3GAL1, STAT3, STAT4, STK17B, STK38, STK4, STMN3, SUSD3, SYAP1, SYTL1, SYTL3, TAF4B, TBC1D10C, TBC1D4, TC2N, TCF7, TERF2IP, TES, TESPA1, TGIF2, TLK1, TMC8, TMEM120B, TMEM123, TMEM154, TMEM156, TMEM243, TMEM63A, TMEM71, TMIGD2, TNFAIP8, TNFRSF25, TNRC6B, TRA2A, TRABD, TRABD2A, TRAF3IP3, TRAT1, TRIM8, TSPYL1, TSTD1, TTC3, TUT4, TXK, UBALD2, UBE2B, USP15, USP3, USP36, VPS37B, VPS51, WDR74, WHAMM, WIPI2, WTAP, ZAP70, ZBTB35, ZC3H8, ZEB1, ZPR1

Column: 42003_2023_4623_MOESM5_ESM.xlsx-Fetal_Naive_CD8_T_Cells-Gene
Caption: cell type against that gene’s average expression in all other cell types (Supplementary Data **2**)  Supplementary Data 2
Genes (448): A1BG, AAK1, ABCB1, ABLIM1, ACAP1, ADA, ADD3, AGO2, AGPAT5, AKAP17A, AKIRIN1, AKNA, ALG13, ANKRD44, ANTKMT, ANXA2R, AP1M1, APBA2, APBB1IP, AQP3, ARG2, ARHGAP15, ARHGAP30, ARHGAP4, ARHGAP45, ARHGAP9, ARHGEF1, ARHGEF7, ARID4B, ARID5A, ARIH1, ARL4C, ARMH1, ARRDC2, ATF7IP2, ATM, ATP1A1, ATP6V0E2, ATP8A1, ATXN7, BACH2, BAZ1A, BBLN, BCL11B, BCL2, BCL7B, BICDL1, BIRC2, BLOC1S4, BOLA2B, BRAF, C16orf54, C6orf62, C9orf78, CAMK4, CAST, CBLB, CCDC57, CCDC85B, CCDC88C, CCR7, CCSER2, CCZ1, CD2, CD247, CD5, CD55, CD6, CD96, CDC14A, CDC42SE2, CDK13, CDK17, CDKN1B, CDV3, CEBPZ, CELF2, CHD1, CHD2, CHI3L2, CHIC2, CHKA, CHMP1B, CLEC2D, CLK1, CMPK1, CNOT6L, CRTC3, CRYBG1, CSGALNACT2, CSKMT, CSNK1D, CSRNP1, CXCR3, CYFIP2, CYLD, CYTH1, CYTIP, DDX21, DDX27, DDX6, DEAF1, DENND2D, DENND4A, DHX36, DIP2A, DOCK10, EEIG1, EIF2S3, EIF4B, ELF1, EML4, EPB41, EPC1, ETS1, EVI2A, EVI2B, EVL, FAM107B, FAM117B, FAM133B, FAM177A1, FBL, FBXL3, FCMR, FHIT, FKBP5, FLT3LG, FMNL1, FNBP1, FOXN3, FOXP1, FYB1, FYN, G3BP2, GADD45A, GIMAP1, GIMAP7, GLS, GNG2, GPBP1, GPCPD1, GPR132, GPR171, GPR18, GPRIN3, GPSM3, GRAMD1A, GRAP2, GSPT1, GTPBP1, GZMM, HECA, HECTD1, HERC1, HERPUD2, HIPK1, HIVEP2, HLA-F, HNRNPA0, HNRNPUL1, HSPH1, ICAM3, ICOS, IDS, IKZF1, IL21R, IL27RA, IL4R, ILF3, INPP4A, IPCEF1, ISCA1, ITGA4, ITK, ITM2A, ITPKB, ITPRIP, IVNS1ABP, JAK1, JMJD1C, JMY, JOSD1, JUND, KANSL1, KAT6A, KLF13, KLF3, KLHL24, KLRC3, KRT10, LAT, LBH, LDLRAP1, LEF1, LPXN, LRBA, LRCH1, LRRN3, LYPD3, MAD1L1, MAF1, MAL, MAP1LC3B, MAP3K2, MAPRE2, MAZ, MBNL1, MBP, MCUB, METTL15, MFNG, MGAT4A, MLLT3, MSL3, MT-ND6, MTERF4, MTFP1, MTMR6, NCK2, NDFIP1, NDUFAF8, NELL2, NFATC1, NFKB1, NFKB2, NLRP1, NMT2, NOP56, NOP58, NOSIP, NSD3, NSMCE1, NSMCE3, NUDT4, NUP210, NUP50, NUP98, OCIAD2, OGT, OSBPL8, OXNAD1, P2RY10, P2RY8, PAG1, PAK2, PAN3, PASK, PAXX, PBX4, PBXIP1, PCED1B, PCNT, PCSK7, PDCD2, PDCD4, PDE3B, PDE4B, PDE4D, PDE7A, PELI1, PGAP1, PGGHG, PGM2L1, PHF20, PHF20L1, PHLDB3, PIK3IP1, PIM1, PIP4K2A, PITHD1, PITPNC1, PLEKHA2, PLEKHB2, PLK3, PNRC1, POLR2A, POLR3E, PPM1B, PPP1R2, PPP2CA, PRDM2, PRKACB, PRKCH, PRMT2, PRRC2C, PSME4, PTGER4, PTPN22, PTPN4, R3HDM4, RAB22A, RALGAPA1, RANBP2, RAPGEF6, RARA, RASA3, RASAL3, RASGRP1, RASGRP2, RASSF3, RASSF5, RBBP6, RBL2, RBM38, RCAN3, REL, RELB, RESF1, RETREG1, RFTN1, RFX2, RHOF, RHOG, RHOH, RILPL2, RIPOR2, RNF11, RNF125, RNF126, RNF138, RNF145, RNF149, RNF168, ROCK1, RORA, RPS4Y1, RRN3, RUNX3, S100B, S1PR1, S1PR4, SAMD3, SAMHD1, SATB1, SC5D, SCAND1, SEC14L1, SELPLG, SEMA4D, SEPTIN1, SEPTIN9, SERINC5, SETD2, SF1, SFI1, SH3KBP1, SIGIRR, SIK3, SINHCAF, SIRAL2, SKAP1, SKIL, SLC25A33, SLC2A3, SLC38A1, SLC38A2, SLC39A8, SLC7A5, SLFN5, SMAP2, SMC4, SMCHD1, SNN, SNRK, SORL1, SPG7, SPOCK2, SRSF6, SS18L2, SSH2, ST3GAL1, STAT3, STAT4, STK10, STK17A, STK17B, STK38, STK4, STMN3, STT3B, SUN2, SUSD3, SYAP1, SYNJ2, SYTL3, TAF4B, TBC1D10C, TBC1D4, TC2N, TCF7, TERF2IP, TES, TESPA1, TGFBR2, TGIF2, TIPARP, TLE4, TMC8, TMEM123, TMEM156, TMEM243, TMIGD2, TNFRSF14, TNFRSF25, TNRC6B, TRABD, TRABD2A, TRAF3IP3, TRAT1, TRIM8, TSPAN32, TSPYL1, TSPYL2, TTC19, TTC3, TTC39C, TUT4, TXK, TXNL4A, UBALD2, UBE2B, UBE2D1, UQCRFS1, USP11, USP15, USP3, USP36, VPS37B, VPS51, WAS, WDR74, WHAMM, WTAP, YBX3, YPEL5, YTHDC1, YY1, ZAP70, ZBTB1, ZBTB35, ZEB1, ZNF394, ZNF430, ZNF44, ZNF791, ZNF800, ZNF831

Column: 42003_2023_4623_MOESM5_ESM.xlsx-Fetal_Natural_Killer_T_Cells-Gene
Caption: cell type against that gene’s average expression in all other cell types (Supplementary Data **2**)  Supplementary Data 2
Genes (451): AAK1, ABHD17A, ABHD17B, ABI3, ACAP1, ADAM8, AGPAT4, AKAP13, AKAP17A, AKIRIN1, AKNA, ALKBH5, AMD1, ANKRD11, ANKRD28, ANKRD44, AOAH, APMAP, ARAP2, ARF6, ARHGAP45, ARHGAP9, ARHGEF1, ARID4B, ARID5A, ARIH1, ARL4A, ARL4C, ARPC5L, ARRDC2, ATAD3B, ATM, ATP6V0C, AUTS2, B3GNT2, B3GNT7, BAG1, BAK1, BANP, BAZ1A, BHLHE40, BIN2, BIRC2, BRAF, BZW1, C16orf54, C1orf21, C9orf78, CASP8, CBLB, CBX6, CCDC12, CCDC69, CCDC85B, CCDC88B, CCND2, CCND3, CCNH, CCSER2, CD160, CD247, CD300A, CD55, CD96, CDC42SE2, CDK13, CDK17, CDK2AP2, CDKN2D, CELF2, CEMIP2, CHD1, CHKA, CHMP1B, CHST12, CHST2, CLDND1, CLK1, CMPK1, CNOT2, CNOT6L, CSNK1D, CSRNP1, CTCF, CTDP1, CXCR3, CYLD, CYP51A1, CYTIP, DBF4, DCK, DDX3X, DDX3Y, DDX6, DEDD2, DEF6, DENND4A, DHRS3, DHX36, DNAJB6, DNAJC3, DNTTIP2, DOK2, DR1, DUSP10, EFHD2, ELF1, ELL2, ELOVL5, EMD, EML4, EPB41, EPC1, ETS1, EXOSC6, FAM107B, FAM133B, FAM177A1, FAM43A, FBXO34, FGD3, FGFR1OP2, FGR, FMNL1, FNBP1, FNIP1, FOSL2, FOXN3, FYB1, FYN, G3BP2, G6PD, GADD45A, GFOD1, GLTP, GNG2, GPBP1, GPCPD1, GPR65, GPSM3, GTPBP1, GZMM, H2AX, HAVCR2, HES4, HHEX, HIPK1, HLA-F, HNRNPA0, HNRNPUL1, HOPX, HSH2D, HSPH1, ICAM3, IDI1, IDS, IFRD1, IGFLR1, IKZF1, IKZF3, IL16, IL18RAP, IL21R, IL27RA, INPP5D, INTS6, IRAG2, ISCA1, ITGA4, ITGAL, ITGAM, ITPRIP, ITSN2, IVNS1ABP, JAK1, JMJD1C, JMY, JOSD1, JUND, KCNAB2, KDM2A, KDM2B, KDM6B, KLF13, KLF3, KLHDC4, KLRC1, KLRC3, KLRF1, KLRG1, KMT2E, KMT5C, KRT10, KRT81, KRT86, LAT, LAT2, LPCAT1, LPXN, MAF1, MAFF, MAP1LC3A, MAP1LC3B, MAP2K3, MAP3K8, MAPK1, MAPRE2, MATK, MAZ, MBNL1, MBP, METRNL, METTL15, MEX3C, MIB2, MIDEAS, MKRN1, MOB3A, MSL2, MSN, MTDH, MVD, MYADM, MYBL1, MYDGF, MYO1F, MYOM2, N4BP2L1, N4BP3, NARF, NCOA7, NCR3, NFATC2, NFKB1, NFKB2, NFKBIB, NHERF1, NIBAN1, NLRP1, NR4A3, NSD3, NUDT19, NXT1, ORAI1, OTULIN, OTULINL, P2RY10, P2RY8, PARP8, PAXX, PCSK7, PDE3B, PDE4A, PDE4D, PDE7A, PDGFD, PDZD8, PER2, PGGHG, PHF20, PHF20L1, PHTF1, PIK3R1, PILRB, PIM1, PIM3, PIP4K2A, PITHD1, PITPNC1, PLEKHA2, PLEKHF1, PLEKHO1, PNRC1, POLR2A, PPM1B, PPP1R16B, PPP1R2, PPP2CA, PPP3CA, PRKACB, PRKCB, PRKCH, PRKX, PRMT9, PRPF38B, PRR7, PRRC2C, PRXL2C, PSME4, PSTPIP1, PTGER4, PTPN2, PTPN22, PTPN4, PTPN7, RAB27A, RAB29, RAB5IF, RAD9A, RALGAPA1, RALGDS, RALY, RANBP2, RARA, RASAL3, RASSF1, RASSF5, RBM17, RBM38, REL, RELB, REX1BD, RGL4, RHBDF2, RHOF, RHOH, RIN3, RMND5A, RNF115, RNF125, RNF138, RNF139, RNF166, RNF168, RNF19A, RNPEPL1, ROCK1, RORA, RRAS2, RUNX3, S1PR4, S1PR5, SAMD3, SAMSN1, SASH3, SATB1, SCAND1, SDE2, SEC14L1, SELENOK, SELPLG, SEMA4D, SEPTIN1, SEPTIN9, SERTAD1, SF1, SH2D1B, SH2D2A, SH3GLB1, SH3KBP1, SHFL, SIGIRR, SIK3, SIPA1, SIRT2, SKAP1, SKI, SKIL, SLA2, SLC15A4, SLC16A3, SLC25A33, SLC35E1, SLC38A1, SLC38A2, SLC7A5, SLTM, SMAD7, SMURF2, SOCS1, SORL1, SP3, SPATA13, SPATA2L, SPN, SPOCK2, SPON2, SPRY2, SRSF5, SRSF6, STARD7, STAT4, STK10, STK17B, STK4, STRAP, STX11, SUN2, SUPV3L1, SYAP1, SYTL1, SYTL3, TAMALIN, TARS3, TBC1D10C, TBX21, TCF7, TENT4B, TENT5C, TERF2IP, TES, TGFB1, TGIF2, TIPARP, TLE1, TLE4, TMC6, TMC8, TMEM120B, TMEM123, TMEM165, TMEM71, TMIGD2, TNFRSF18, TNFRSF1B, TNFRSF4, TNFRSF9, TNFSF14, TNIP1, TNRC6C, TPST2, TRA2A, TRABD, TRAF1, TRAPPC10, TRIB2, TSEN54, TSPAN32, TSPYL1, TSPYL2, TTC39C, TXK, UBE2J1, UBE2S, UROS, VPS37B, VPS51, WDR37, WHRN, WIPF1, WTAP, YTHDC1, ZAP70, ZBTB1, ZBTB16, ZBTB35, ZC3H12A, ZEB2, ZNF394, ZNF800, ZNF827

Column: 42003_2023_4623_MOESM5_ESM.xlsx-Fetal_Nucleated_Red_Blood_Cells-Gene
Caption: cell type against that gene’s average expression in all other cell types (Supplementary Data **2**)  Supplementary Data 2
Genes (27): ALAS2, BPGM, CR1L, DCAF12, DMTN, EIF1AY, EPB42, FBXO7, FECH, GMPR, HBQ1, HBZ, IFIT1B, KRT1, MARCHF8, MIMS2, MPP1, MYL4, NCOA4, NFIX, RHCE, SELENBP1, SMOX, SNCA, STRADB, TESC, TRIM58

Column: 42003_2023_4623_MOESM5_ESM.xlsx-Fetal_Plasmacytoid_Dendritic-Gene
Caption: cell type against that gene’s average expression in all other cell types (Supplementary Data **2**)  Supplementary Data 2
Genes (103): ALDH1A1, AMD1, ANKRD28, ARMH1, ATP2C1, AVP, BAALC, BCL11A, BEX2, C1QTNF4, CAMK1D, CCNB1IP1, CD82, CDK2AP1, CDK6, CFAP68, CHST11, COX11, CRHBP, DHFR, DNAJC2, DNM1L, DYNLT5, EBPL, ELF1, EPC1, ERO1B, FAM117A, FBL, FGFR1OP2, FOXP1, GADD45A, GNA15, GOLPH3, H2AX, H2BC21, HACD1, HHEX, HOXA9, HPRT1, HYPK, ICA1, ICAM3, IGF2BP2, IGLL1, IPO11, ITM2A, LMO2, LRBA, LRRC58, LYL1, MBOAT7, MED6, MEF2C, MLLT3, MSRB3, MTURN, MYB, MYCT1, MYL6B, NONO, NPM3, NPR3, NPW, PAFAH1B3, PAN3, PCM1, PDCD2, PNN, POLR3C, PRIM1, PRKACB, PRSS57, RBBP6, RIPK2, RIPOR2, RNASEH2B, RNF220, SENP5, SLC12A2, SLC25A33, SLC39A3, SMIM10L1, SMIM24, SPINK2, SPN, SPRY1, SRSF6, SYNJ2, TAOK3, TIMM13, TMEM183A, TRH, TRIM24, TSPAN2, TSPYL1, TTC19, UBE2S, YBX3, YWHAG, ZNF281, ZNF430, ZNF521
